Paper: PMC8366849
Source: Rummagene, which extracts columns of genes from supplementary tables. Genes are given as human symbols even where the study used another organism, and not in the table's order.

Column: ECE3-11-11009-s001.docx-4-DEG
Caption: = 65 ± 6.1, p < .01, by Welch two sample t test; Table **A1**  Appendix S1  Click here for additional data file
Genes (24): POLE, ORC1, CDC16, BUB1, SEC61A1, MCM2, DNAJC3, HSPA5, CTH, CDC6, POLA1, CALR, HSP90AB1, LMAN2, WBP1, CDC45, PDIA3, CBS, CDK2, DNA2, CHEK2, DNAJB11, SSR2, POLE2
